Source: Rummagene, which extracts columns of genes from supplementary tables. Genes are given as human symbols even where the study used another organism, and not in the table's order.

Genes (33): NOD1 CASP4 GPX4 GSDMD ELANE GSDMC NOD2 PYCARD IL18 NLRC4 CASP9 PRKACA CASP8 CASP3 GSDMB PJVK GSDMA TIRAP SCAF11 CASP6 IL1B CASP1 TNF NLRP7 NLRP1 PLCG1 IL6 NLRP6 AIM2 CASP5 NLRP3 NLRP2 GSDME
Column: peerj-11-16631-s003.xlsx-Sheet1-Table_S1_Pyroptosis_related_genes
Caption: Pyroptosis related genes  Click here for additional data file

Paper: PMC10740607
